Paper: PMC9184499
Source: Rummagene, which extracts columns of genes from supplementary tables. Genes are given as human symbols even where the study used another organism, and not in the table's order.

Column: 42003_2022_3521_MOESM3_ESM.xlsx-Data_S2-Unnamed_1
Caption: northern Netherlands that includes participants with a wide age range (mean 43.9 years ± **1**)  Supplementary Data 1-13
Genes (30): TYMS, BCL2L15, ZNF208, STN1, P3H2, MOB1B, TERF2, POT1, KBTBD7, PRRC2A, HSPA1A, PARP1, TERT, NAF1, NKX2-3, DCAF4, SLC2A2, TERF1, ZMYM4, ATM, RFWD3, SENP7, RTEL1, ATP8B4, SETBP1, NOC3L, CARMIL1, TYMP, MPHOSPH6, BANP

Column: 42003_2022_3521_MOESM3_ESM.xlsx-Data_S7-closest_gene
Caption: northern Netherlands that includes participants with a wide age range (mean 43.9 years ± **1**)  Supplementary Data 1-13
Genes (5): ZNF804A, SOX11, C8orf34, GULP1, GSE1

Column: 42003_2022_3521_MOESM3_ESM.xlsx-Data_S11-unique_DEGs
Caption: northern Netherlands that includes participants with a wide age range (mean 43.9 years ± **1**)  Supplementary Data 1-13
Genes (95): ITGB2, MT-CO1, LBH, ZNF331, VPS37B, CCR7, RPL29, MIER1, EIF1, SSH2, GIMAP4, RPL13, TRA2B, MYL12A, BIRC3, RPS18, KLF6, PGAM1, TMEM59, RPL39, ITGB1BP1, GNLY, SKAP1, CRIP1, BATF, SRP14, PIM2, IL2RB, PSMC3, AIMP1, NDUFA12, PIM3, MYC, PPP6C, NR4A2, DUSP4, RPL36, EEF1A1, ADTRP, SMS, PABPC1, RPS29, IFRD1, FGFBP2, ZFP36, TMSB10, BAZ1A, GIMAP7, SESN3, NAP1L1, PAIP2, CLN8, SARAF, NDUFB7, CXCR4, PIM1, GADD45B, HINT1, PDCD4, RPS8, FTH1, TMBIM1, VAMP2, DDX21, RPS26, RPL12, YPEL5, MTHFD2, LSP1, CD3G, CORO1A, RASA3, IFITM2, GIMAP5, RSRC2, DNAJA1, TNFAIP3, TMSB4X, TSC22D3, RANBP2, DBI, CCNG1, SELL, HSPH1, SSBP4, ARID5A, CMSS1, TBC1D10C, SRGN, ISG15, RASGEF1B, IL7R, GAPDH, SOCS3, PTP4A1
